Paper: PMC8289995
Source: Rummagene, which extracts columns of genes from supplementary tables. Genes are given as human symbols even where the study used another organism, and not in the table's order.

Column: 41398_2021_1498_MOESM1_ESM.docx-0-Gene_Symbols
Caption: We selected a set of a priori-determined [6**1**]  Supplemental Text, Table, Figure
Genes (15): IL1R1, IL1RN, TGFB1, HLA-DRB5, ARG1, TLR4, CD80, IL1R2, CD86, CCL1, TLR2, IL10, HLA-DRA, HLA-DRB1, CD163

Column: 41398_2021_1498_MOESM1_ESM.docx-1-Gene_Symbols
Caption: We selected a set of a priori-determined [6**1**]  Supplemental Text, Table, Figure
Genes (24): RAB13, CYP1B1, S100A9, DHRS9, PLAUR, PSTPIP2, HPSE, PDLIM7, LILRA5, GK, CD300LF, S100A12, HK2, FPR2, CD14, FCER1G, S100A4, MGST1, FPR1, CCL22, RHBDD2, SERPINA1, RETN, HK3
